Paper: PMC11616159 (part 8 of 8)
Source: Rummagene, which extracts columns of genes from supplementary tables. Genes are given as human symbols even where the study used another organism, and not in the table's order.

Column: 13073_2024_1392_MOESM1_ESM.xlsx-Table_S1-Unnamed_29
Genes (1423): AAAS, AADAT, AAK1, ABAT, ABHD10, ABHD14A, ABHD16A, ABHD3, ABHD5, ABI2, ABLIM3, ACAA2, ACAD10, ACAD8, ACAD9, ACOT9, ACOX1, ACOX3, ACP6, ACSL5, ACSS1, ACSS2, ACTL8, ACVR1B, ACYP1, ACYP2, ADAMTS1, ADCK5, ADD1, ADGRL4, ADIPOR1, ADISSP, ADRM1, ADSL, AFG1L, AGMAT, AGPAT1, AGPAT3, AGTRAP, AIF1, AIRIM, AK3, AKT1S1, ALAS1, ALDH1A2, ALDH1B1, ALDH3A2, ALDH4A1, ALG1, ALG10, ALG12, ALG14, ALG3, ALG5, ALG8, ALOX5AP, ALPP, AMACR, AMPD2, ANAPC13, ANTXR1, AP2A2, AP2B1, AP2S1, APBB2, APOBEC3C, APOBEC3F, ARFGAP3, ARFIP2, ARG2, ARHGAP32, ARIH2, ARL1, ARL11, ARL2, ARL2BP, ARL6IP5, ARL6IP6, ARMC1, ARMC7, ARV1, ASGR2, ASNS, ASPSCR1, ATG12, ATG13, ATG5, ATG9A, ATP11B, ATP13A1, ATP2A2, ATP5F1C, ATP5IF1, ATP5MC1, ATP5ME, ATP5MK, ATP5PB, ATP5PD, ATP5PO, ATP6V1E2, B4GALT2, B4GALT7, BABAM2, BAD, BAK1, BAMBI, BAP1, BCAP29, BCAS3, BCAT2, BCCIP, BCKDK, BCL2L1, BCL2L12, BCL2L13, BCL7B, BCL7C, BCS1L, BET1, BID, BLOC1S6, BNIP2, BNIP3, BNIP3L, BORCS5, BORCS7, BTF3, BTN2A1, BTN2A2, BUD23, BZW2, C1D, C1orf50, C8orf33, CA14, CA5B, CA8, CA9, CAB39L, CABLES1, CALCOCO1, CALD1, CAMK1D, CAMKK1, CAMKV, CAP2, CAPN3, CARHSP1, CARS1, CASP3, CASP6, CASP7, CAV1, CAV2, CAVIN2, CBR4, CBS, CC2D1B, CCDC22, CCDC28A, CCSER2, CCT6B, CD151, CD4, CD68, CD69, CD83, CD84, CD99, CD99L2, CDC42EP1, CDC42EP3, CDC42EP4, CDCA3, CDIPT, CDK2AP1, CDK5RAP1, CDKN2B, CDKN2D, CDS2, CEBPG, CERK, CERS2, CERS4, CERT1, CFAP97, CFDP1, CHCHD1, CHCHD2, CHCHD4, CHCHD5, CHCHD6, CHCHD7, CHEK2, CHIC2, CHRAC1, CHST10, CHST11, CHST12, CIAPIN1, CINP, CIRBP, CKS1B, CKS2, CLCC1, CLCN2, CLDN12, CLDN4, CLEC18C, CLEC2B, CLN3, CLN6, CLPB, CLPTM1, CLSTN3, CLTA, CLTB, CLYBL, CNIH4, CNNM3, CNOT7, CNOT9, COLGALT2, COMMD10, COMMD8, COPB2, COPE, COPS7B, COPZ1, COQ3, COQ6, COQ7, COQ8A, COX10, COX11, COX17, COX4I1, COX5A, COX5B, COX6A1, COX6B1, COX7A2L, COX7B, COX7C, CPPED1, CPSF6, CPSF7, CREM, CRIP1, CRIP2, CRIPT, CRYZL1, CSNK1G1, CSNK1G2, CSRP2, CSTF2, CSTF2T, CSTF3, CTNNBIP1, CTPS2, CTTNBP2NL, CUEDC2, CUTC, CX3CR1, CXCR2, CYB5R2, CYB5R4, CYBA, CYP19A1, CYP1A1, CYP2S1, CYP2W1, CYP4F11, CYP4F12, CYP4X1, CZIB, DAD1, DAZAP2, DBR1, DCAF10, DCAF4, DCAF8, DCPS, DCTN3, DCTN4, DCTN5, DCTN6, DCUN1D1, DDHD2, DDI2, DDX1, DDX47, DDX49, DECR2, DENND11, DENND1A, DENND1B, DENND2B, DENR, DFFA, DGCR2, DGCR8, DGLUCY, DGUOK, DHCR24, DHCR7, DHDDS, DHPS, DHRS2, DHRS3, DHRS7, DHTKD1, DHX30, DIABLO, DKC1, DLAT, DMAC2L, DMD, DNAJA3, DNAJA4, DNAJB11, DNAJB12, DNAJB2, DNAJB6, DNAJC10, DNAJC11, DNAJC12, DNAJC15, DNAJC17, DNAJC19, DNAJC4, DNPEP, DOK3, DPAGT1, DPH1, DPH2, DPH5, DPYSL5, DR1, DRAP1, DRG2, DTNB, DTYMK, DUSP12, DUSP23, DUSP3, DXO, DYNC2I2, EBAG9, EBP, ECHDC1, ECI1, ECI2, EEF1A2, EEF1B2, EEF1D, EEF2KMT, EFCAB14, EGLN1, EIF2AK1, EIF4A2, EIF4E2, EIF4EBP1, EIF4EBP2, EIF5, EIPR1, ELAC1, ELAVL2, ELAVL3, ELAVL4, ELOF1, ELOVL1, EMC1, EMC8, EMD, EML1, EML2, EML4, ENSA, ENTPD4, ENY2, EPB41L3, EPB41L5, EPHA4, EPHA7, EPHX1, EPM2A, ERI3, ERO1A, ESAM, ESYT2, ETF1, ETFA, ETFDH, ETHE1, ETNK1, EVI5L, EWSR1, EXTL3, F2RL1, FAABTP, FABP6, FADS1, FADS3, FAHD2A, FAM32A, FAM53B, FAM76A, FAM76B, FBH1, FBXL12, FBXL18, FBXL20, FBXO30, FBXO5, FBXO9, FCHO2, FDFT1, FGFRL1, FHIT, FKBP11, FKBP1A, FKBP1B, FKBP2, FKBP3, FKBP7, FLAD1, FOSL2, FSD1, FSD1L, FUNDC2, FXR2, GABARAPL1, GABARAPL2, GALE, GALK2, GALNT14, GALNT6, GALT, GATA2, GCAT, GCDH, GCLC, GDAP1, GDI1, GDPD1, GDPD5, GFPT2, GGCX, GIMAP2, GIMAP7, GJA1, GJB1, GKAP1, GLRX2, GLTP, GLUD2, GMEB1, GMFB, GMPPB, GMPR, GNA15, GNAO1, GNAZ, GNB1L, GNL2, GNPNAT1, GNPTAB, GOLM2, GOSR1, GOSR2, GPAA1, GPAM, GPBP1, GPBP1L1, GPD2, GPNMB, GPR108, GPR161, GPRASP2, GPSM3, GPX1, GRK2, GRK3, GRWD1, GSDME, GSTM1, GSTZ1, GTF2A2, GTPBP1, GTPBP3, GTPBP6, GYS1, GZMH, H1-0, H1-2, HAAO, HACL2, HAGH, HAGHL, HARS1, HAX1, HBE1, HBG1, HCCS, HCFC2, HCLS1, HDDC3, HDHD3, HERPUD1, HHEX, HIRIP3, HLA-DQB1, HM13, HMBS, HMG20A, HMGA1, HMGCL, HMGCR, HMGN1, HOMER1, HOMER3, HPCAL1, HS2ST1, HSBP1, HSD17B2, HSD17B4, HSD17B7, HSD17B8, HSDL1, HSDL2, HSPA1L, HSPBAP1, HSPBP1, HUS1, HYAL2, HYI, HYPK, IARS2, ICAM2, IDI1, IDS, IER3IP1, IFITM1, IFITM2, IFITM3, IFNGR1, IFRD2, IFT27, IL17RC, IL27RA, IMMP2L, IMPA1, IMPA2, INPP1, INPP4A, INPP4B, INSIG2, IPO11, IRF3, IRF5, ISOC1, ISOC2, ISYNA1, ITGAX, ITPA, ITPK1, JPT1, JTB, JUNB, KATNAL2, KBTBD4, KBTBD7, KCNE3, KCNK6, KCTD14, KCTD17, KDELR1, KDELR2, KDELR3, KGD4, KHDRBS3, KIAA0319L, KIAA0513, KIAA1143, KIAA1191, KIF1B, KIFAP3, KLF12, KLF4, KLHDC3, KLHDC4, KLHL12, KLHL18, KLHL20, KLHL42, KPNA4, KPTN, KYAT1, KYNU, LACTB2, LANCL1, LAPTM4A, LARP1, LARP1B, LASP1, LBR, LCMT1, LEPROTL1, LETM1, LGALS12, LHPP, LIPA, LIPT1, LMBR1, LMBRD1, LPXN, LRCH3, LRCH4, LRFN4, LRP12, LRRC20, LRRC45, LRRC8D, LRRC8E, LRRFIP1, LRSAM1, LSM1, LSM4, LSM5, LSM6, LSS, LUC7L, LYPLAL1, LYSMD2, LZIC, LZTFL1, LZTS2, MAD2L1BP, MAGEB2, MAGEC2, MANBAL, MANSC1, MAOB, MAP1LC3B, MAP2K6, MAP4, MAP4K5, MAP7, MAPK11, MAPK12, MAPK13, MAPKAPK3, MAPRE3, MAT1A, MAT2A, MBTPS1, MBTPS2, MCCC1, MCFD2, MCOLN1, MCTS1, MEA1, MEAK7, MECR, MEF2C, METTL1, METTL14, MGAT4B, MGLL, MGMT, MGST3, MIER1, MKNK2, MLST8, MMAB, MNS1, MOB3B, MPC1, MPDU1, MPG, MPHOSPH6, MPPED2, MPV17, MPV17L2, MPZ, MPZL1, MRI1, MRM3, MRPL10, MRPL12, MRPL13, MRPL15, MRPL16, MRPL2, MRPL27, MRPL28, MRPL32, MRPL34, MRPL37, MRPL39, MRPL4, MRPL40, MRPL42, MRPL48, MRPL49, MRPL50, MRPL51, MRPL57, MRPL58, MRPS14, MRPS18B, MRPS18C, MRPS26, MRPS27, MRPS33, MRPS5, MSI2, MSMO1, MSTO1, MT1X, MTCH1, MTCH2, MTCP1, MTFR1L, MTHFD1L, MTHFD2L, MTHFS, MTM1, MTMR9, MTRES1, MTRF1L, MTX1, MVK, MX1, MYADM, MYCBP, MYCT1, MYG1, MYL1, NAA10, NAB2, NADK, NADSYN1, NARF, NCLN, NCS1, NDFIP2, NDRG4, NDST2, NECAP1, NECAP2, NECTIN3, NEK3, NF2, NFATC2IP, NFIB, NFIC, NFS1, NIF3L1, NINJ1, NIPA1, NIPA2, NIPAL3, NIPSNAP3A, NKIRAS2, NLE1, NMD3, NME3, NME4, NME6, NMNAT1, NMNAT3, NNMT, NNT, NOL3, NOL4, NOL6, NOP56, NPRL2, NRBF2, NSA2, NSDHL, NSFL1C, NT5C2, NUBP2, NUBPL, NUDC, NUDT16, NUDT2, NUDT21, NUDT3, NUDT6, NUMBL, NUP58, NUP62, NUSAP1, OAT, OCIAD1, OCIAD2, OMA1, ORMDL1, ORMDL2, OSGEP, OTUB2, OXCT1, OXR1, P3H2, P3H3, P4HA2, PAGE5, PAIP2, PAK4, PALM, PALMD, PANK2, PANX1, PAPOLA, PAPSS1, PAPSS2, PAQR4, PARP16, PARS2, PBXIP1, PCDH1, PCK2, PCLAF, PCMTD2, PCNP, PCTP, PCYT2, PDCD4, PDCL3, PDE4D, PDE4DIP, PDE6D, PDGFRB, PDHA1, PDHB, PDHX, PDIA5, PDK2, PDK3, PDLIM1, PDLIM2, PDLIM3, PDLIM4, PDLIM5, PEA15, PEMT, PER1, PER3, PET117, PEX10, PEX11A, PEX11B, PEX11G, PEX14, PEX16, PEX19, PEX2, PEX7, PFKM, PGAP2, PHB2, PHF23, PHYHIPL, PIGK, PIGM, PIGO, PIK3CG, PIMREG, PIN4, PINX1, PIP4P1, PIP4P2, PIPOX, PISD, PITPNB, PLA2G4D, PLBD1, PLEKHB1, PLEKHF1, PLEKHJ1, PLIN3, PLK1, PLLP, PLPP3, PLS3, PLSCR3, PLSCR4, PMM1, PMM2, PMPCB, POC1A, PODXL2, POFUT1, POGLUT2, POLDIP2, POLG2, POLR1C, POLR3C, POLR3D, POLR3F, POLR3K, POM121, POMGNT1, POMT2, PORCN, PPCDC, PPIH, PPM1A, PPM1B, PPM1K, PPP1CC, PPP1R2, PPP1R8, PPP3CA, PPP3CC, PPP3R1, PPP6R3, PRCC, PRDX3, PREB, PRKCSH, PRPF3, PRPF4, PRPS1, PRPSAP1, PRTFDC1, PSD4, PSEN2, PSMB10, PSMF1, PSTPIP1, PTDSS1, PTGR3, PTMS, PTPN9, PTS, PUSL1, PXK, PXMP2, PXMP4, PYCR1, PYCR2, PYCR3, PYM1, QTRT1, QTRT2, R3HDM1, RAB23, RAB30, RAB33A, RAB37, RAB38, RAB39B, RAB3IL1, RAB3IP, RAB6B, RABAC1, RABEPK, RABGAP1L, RAD1, RAD23A, RAD23B, RAD51AP1, RAD51B, RAD51D, RAI1, RANBP3, RAPGEF5, RBBP9, RBM3, RBMS1, RCBTB1, RCL1, RCN3, RER1, RERG, RFC5, RFFL, RFK, RGS10, RHBDL2, RHOBTB1, RHPN1, RIOK1, RIOX2, RMC1, RMDN1, RND3, RNF103, RNF111, RNF113A, RNF126, RNF13, RNF141, RNF146, RNF185, RNF24, RNF25, RNF41, RNF5, RPA3, RPF2, RPGR, RPIA, RPL36AL, RPS10, RPS21, RPS27, RPS27L, RPS4Y1, RPS6KA1, RPUSD2, RRAGA, RRAGD, RRM1, RRM2, RRS1, RSBN1, RTCA, RTN1, RTN4, RTRAF, RUNX1T1, RUSC1, RWDD1, RYBP, S100A2, S100A3, SACK1F, SAE1, SAMHD1, SAMSN1, SCAMP4, SCAMP5, SCAP, SCD5, SCLY, SCO1, SCP2, SCRN3, SDHC, SDSL, SEC23B, SEC61A1, SEC61A2, SEC61G, SELENOT, SELPLG, SETMAR, SF1, SF3B2, SFT2D3, SFXN1, SFXN2, SFXN3, SGCE, SGTA, SGTB, SH3BP1, SH3BP5, SH3BP5L, SH3YL1, SIGIRR, SIGLEC12, SIRT2, SLC12A4, SLC12A7, SLC16A4, SLC16A7, SLC19A2, SLC19A3, SLC20A1, SLC22A15, SLC23A2, SLC25A10, SLC25A11, SLC25A15, SLC25A16, SLC25A17, SLC25A20, SLC25A22, SLC25A23, SLC25A26, SLC25A32, SLC25A36, SLC25A4, SLC25A51, SLC25A6, SLC26A1, SLC29A1, SLC29A2, SLC2A6, SLC2A9, SLC30A5, SLC30A6, SLC30A9, SLC31A1, SLC33A1, SLC35A2, SLC35A3, SLC35A5, SLC35B3, SLC35B4, SLC35C1, SLC35F2, SLC35H1, SLC37A4, SLC38A2, SLC38A5, SLC39A1, SLC39A11, SLC39A13, SLC39A14, SLC39A7, SLC39A8, SLC41A3, SLC43A1, SLC43A3, SLC52A2, SLC67A1, SLC6A6, SLC71A2, SLC7A11, SLC7A6, SLC7A6OS, SLC9A9, SLC9D1, SLCO4A1, SMAP1, SMNDC1, SMOC1, SMPD2, SMUG1, SNU13, SNX11, SNX12, SNX16, SNX5, SNX6, SNX8, SOCS2, SORBS2, SP100, SP110, SPAG7, SPATA2, SPCS1, SPG7, SPHK1, SPHK2, SPIN1, SPRY2, SQLE, SQOR, SRP19, SRP9, SRPK2, SRSF1, SSBP2, SSBP3, SSR3, SSX2IP, ST8SIA4, STARD3, STARD3NL, STIP1, STK16, STK33, STK4, STMN3, STOML2, STRIP2, STX10, STX8, STYX, SUMF2, SUN1, SURF2, SURF6, SWAP70, SYNGR1, SYNJ2BP, SYTL4, TAF1C, TAF7, TAFAZZIN, TAGLN, TAGLN3, TBC1D20, TBC1D22A, TBCA, TBCC, TBL3, TBXAS1, TCEA2, TCEAL3, TCEAL4, TECR, TENT5C, TES, TFG, TGDS, TGOLN2, THADA, THNSL1, THOC3, THOP1, THTPA, THUMPD1, THUMPD2, THUMPD3, TIA1, TIFA, TIMM10B, TIMM17A, TIMM17B, TIMM22, TIMM44, TIMM8A, TIMM9, TIPRL, TK1, TLK1, TM2D2, TM2D3, TM4SF1, TM4SF18, TM6SF1, TM9SF1, TMCO1, TMED1, TMED10, TMED3, TMED5, TMED7, TMEM11, TMEM14B, TMEM14C, TMEM18, TMEM237, TMEM33, TMEM38B, TMEM41A, TMEM43, TMEM45A, TMEM45B, TMEM50A, TMEM51, TMEM65, TMEM9, TMOD1, TMX2, TNFAIP1, TNFAIP8, TNFRSF10B, TNFRSF12A, TNK2, TOE1, TOMM22, TOMM7, TOR1AIP1, TOX, TPD52, TPD52L1, TPD52L2, TPM1, TPMT, TPRA1, TPST1, TPST2, TPX2, TRAF4, TRAFD1, TRAM2, TRAPPC3, TRAPPC4, TRAPPC9, TREX1, TRIM26, TRIM29, TRIM32, TRIM44, TRIP13, TRIP6, TRMT1, TRMT112, TRPT1, TRPV2, TRUB1, TSC22D1, TSC22D4, TSNAX, TSPAN14, TSPAN15, TSPAN31, TSPAN4, TSPAN5, TSPAN7, TTC19, TTC4, TTL, TTYH1, TUBE1, TUSC3, TVP23C, TXN2, TXNDC11, TXNDC12, TXNL4A, TXNRD2, UAP1, UBE2A, UBE2B, UBE2D4, UBE2E3, UBE2H, UBE2L6, UBE2R2, UBE2S, UBE2W, UBE3C, UBL7, UBQLN4, UCHL3, UCK1, UFD1, UFM1, UGCG, UGGT2, UMPS, UQCR10, UQCRB, UQCRC1, UQCRC2, UQCRH, UROD, UROS, USHBP1, USP10, USP12, USP25, USP45, USP5, UTP15, UTP4, UXT, VAC14, VAPA, VAPB, VARS1, VDAC2, VGLL4, VKORC1, VMP1, VPS11, VPS29, VSNL1, VTI1A, WBP11, WBP2, WDR20, WDR24, WDR37, WDR4, WDR44, WDR45, WDR45B, WDR46, WDR47, WDR74, WDR83, WRAP53, WRAP73, XK, XPO7, XRCC3, YBX3, YIF1A, YIF1B, YIPF1, YIPF3, YIPF5, YIPF6, YKT6, YRDC, YTHDF2, ZBTB24, ZBTB7B, ZC3H10, ZC3H8, ZCCHC9, ZDHHC16, ZDHHC3, ZDHHC4, ZDHHC5, ZDHHC6, ZDHHC8, ZDHHC9, ZFAND2B, ZFTRAF1, ZFYVE27, ZFYVE9, ZMYM1, ZNF174, ZNF202, ZNF207, ZNF22, ZNF24, ZNF503, ZNF511, ZNF580, ZNF593, ZNF614, ZNF622, ZNF638, ZNF672, ZNF706, ZYG11B, ZYX

Column: 13073_2024_1392_MOESM1_ESM.xlsx-Table_S1-Unnamed_30; 13073_2024_1392_MOESM1_ESM.xlsx-Table_S1-Unnamed_31
Genes (109): ADSL, AGXT, AIRE, AR, ASPA, ATM, ATP7A, ATP7B, ATRX, BAG3, BAP1, BARD1, BMPR2, BRCA2, BRIP1, CDH1, CHEK2, CLN3, CLRN1, CNOT3, CPOX, CREBBP, CTCF, CYP2C19, CYP2C9, CYP2D6, DDX3X, DICER1, DPYD, ERBB2, FBXO11, FEN1, FGFR1, FGFR2, FGFR3, FGFR4, FH, G6PD, GCH1, GCK, GLUL, HMBS, HNF1A, INSR, KCNQ1, KDM6A, KEAP1, LDLR, LDLRAP1, LMNA, LPL, LRP6, MED12, MET, MLH1, MSH2, MSH6, MUTYH, MYBPC3, MYH7, NCS1, NF1, NF2, NKX2-5, NOTCH2, NPC1, NTHL1, OTOF, PALB2, PARP1, PAX6, PCSK9, PIK3CA, PIK3R1, PMM2, PMS2, POLD1, POLG, POT1, PPOX, PQBP1, PRKN, RAD21, RAD51C, RAD51D, RPS19, RUNX1, SCN5A, SERPINA1, SETD2, SLC13A5, SLC19A1, SLC19A3, SLC2A1, SMC1A, SOD1, STIM1, STK11, TAFAZZIN, TBX5, TECR, TNNT2, TP53, TRPV1, TSC2, VHL, VWF, WRN, WSB2
